Paper: PMC10808315
Source: Rummagene, which extracts columns of genes from supplementary tables. Genes are given as human symbols even where the study used another organism, and not in the table's order.

Column: 10565_2024_Article_9846.nxml-Table_1-Gene
Genes (14): TACSTD2, MT-CO2, ALDH1A3, CDH3, F11R, CYRIA, BCAM, SLC3A2, YWHAG, PPP1R12A, PSAT1, SLC7A5, KTN1, NUCB2
